Paper: PMC11433869
Source: Rummagene, which extracts columns of genes from supplementary tables. Genes are given as human symbols even where the study used another organism, and not in the table's order.

Column: metabolites-14-00501.nxml-Table_2-FMC-Related_Genes
Genes (21): TP53, VEGFC, PDGFD, WNT5A, PDGFB, TWIST1, EGFR, PDGFC, FOXA1, MYOF, PDGFA, AKT2, STAT3, PDGFRA, ERBB2, ANGPT2, HSPB1, ERBB3, JAG1, TOP2A, BMI1
